Paper: PMC10665435
Source: Rummagene, which extracts columns of genes from supplementary tables. Genes are given as human symbols even where the study used another organism, and not in the table's order.

Column: 41467_2023_43491_MOESM4_ESM.xlsx-decreasing_genes-LDB2
Caption: morphology and decreased proliferation along with reduced Ki67 expression and EdU incorporation (Supplementary Fig. **1**)  Supplementary Data 1
Genes (2411): A4GALT AADAT AARSD1 ABCC3 ABCG4 ABHD13 ABHD18 ABHD8 ABR ABRAXAS1 ACBD3 ACBD4 ACE ACIN1 ACOT2 ACP1 ACSL3 ACSS1 ACTB ACTC1 ACTG2 ACTN1 ACTN4 ACTR10 ACTR5 ACVR2B ACVRL1 ADAM33 ADARB1 ADAT2 ADGRA2 ADGRE2 ADH6 ADORA2A AEBP1 AFAP1L1 AFAP1L2 AFDN AFF2 AFG2B AGBL5 AGER AGK AGMO AGPAT2 AGRN AGTPBP1 AHCY AHCYL1 AHDC1 AHRR AIDA AIMP2 AIP AJUBA AKAP1 AKAP7 AKAP8 AKIRIN2 AKNA AKT1 ALDH1A1 ALDH1A3 ALG1L2 ALKBH2 ALKBH3 ALKBH7 ALPK2 ALPP ALX1 ALX4 AMER1 AMOT AMOTL2 AMPH AMZ1 ANAPC1 ANAPC10 ANAPC16 ANGEL2 ANKRD16 ANKRD27 ANKRD28 ANKRD40 ANKRD49 ANKRD53 ANKRD65 ANKS3 ANKZF1 ANO6 ANP32A ANP32B ANP32E ANXA11 AP1S2 AP2A1 AP2A2 AP2M1 APCDD1 APOBEC3A APOC1 APOD APOE APOL6 APOLD1 APOM APPL2 AR ARAF ARAP3 ARF6 ARFGAP3 ARFRP1 ARGLU1 ARHGAP33 ARHGAP35 ARHGAP4 ARHGAP45 ARHGAP6 ARHGEF10 ARHGEF16 ARHGEF18 ARHGEF19 ARHGEF5 ARHGEF7 ARID1A ARID1B ARID2 ARID4B ARID5B ARL13B ARL14EP ARL2 ARL3 ARL4D ARMC5 ARMC7 ARNT ARPC2 ARPIN ARR3 ARRB2 ARRDC4 ARSI ASAP1 ASB13 ASIC1 ASPDH ASPHD2 ASPN ASTN2 ATAD5 ATAT1 ATF1 ATF6B ATG5 ATG9A ATN1 ATP10A ATP1B1 ATP2A2 ATP2B3 ATP5F1D ATP5MC2 ATP5PF ATP6V1B1 ATP6V1G1 ATPAF2 ATRX ATXN1L ATXN2 ATXN2L ATXN7L2 AUNIP AURKC AXIN1 AXL AZI2 B3GNT8 B4GALNT2 BABAM1 BACC1 BAD BAG6 BAIAP2L1 BAIAP2L2 BASP1 BAZ1A BAZ1B BAZ2B BBIP1 BCAM BCAR1 BCAT2 BCL7B BCL9 BCOR BDP1 BEND3 BEND6 BEX3 BGN BICC1 BIRC5 BKGD BLTP3A BLVRA BMP8A BNC1 BNIP2 BNIP3 BOD1 BOD1L1 BOK BRCA2 BRD2 BRD3 BRD7 BRD9 BRIX1 BRME1 BROX BST1 BTBD2 BTF3L4 BUD13 C11orf68 C14orf93 C18orf21 C19orf47 C1QL1 C1QL3 C1orf174 C1orf216 C21orf58 C21orf91 C22orf39 C2CD3 C2CD5 C3orf49 C3orf70 C6orf62 C8G C8orf58 C8orf82 C9orf40 C9orf78 CAAP1 CABCOCO1 CACHD1 CACNA2D3 CACNB3 CACTIN CAD CADM1 CADPS2 CALCRL CALHM2 CAMK2N1 CAP2 CAPN15 CARD16 CARD6 CARD9 CARHSP1 CARM1 CARMIL1 CASC3 CASP7 CAST CAVIN1 CAVIN3 CBR1 CBS CC2D1A CCAR2 CCDC102A CCDC106 CCDC117 CCDC12 CCDC120 CCDC121 CCDC122 CCDC124 CCDC137 CCDC150 CCDC170 CCDC174 CCDC186 CCDC188 CCDC22 CCDC28A CCDC50 CCDC71 CCDC88B CCDC9 CCDC91 CCN1 CCN4 CCNA1 CCNG2 CCNI CCNY CCS CCSAP CCT6B CCZ1 CD99 CDC14A CDC16 CDC25B CDC42BPA CDC42EP1 CDC42EP4 CDC5L CDC73 CDCA7 CDH11 CDK11A CDK11B CDK16 CDK2AP1 CDK5RAP2 CDK7 CDKN1B CDKN1C CDT1 CDV3 CDYL CELA2B CEP112 CEP131 CEP135 CEP162 CEP164 CEP57 CEP63 CEP83 CFAP36 CFAP410 CFAP418 CFAP46 CFAP52 CFAP97 CFD CFDP1 CFI CGAS CGB1 CGB2 CGB3 CGB5 CGB7 CGB8 CHAF1A CHCHD10 CHCHD6 CHD1 CHD3 CHD4 CHERP CHKA CHMP2A CHMP3 CHMP4B CHRAC1 CHRD CHRFAM7A CHRM2 CHRNA10 CHST1 CHST15 CHSY1 CHTF18 CHTOP CIB2 CIDEB CILK1 CIRBP CIRSR CITED2 CIZ1 CKAP4 CLASRP CLCF1 CLDN7 CLEC1A CLEC3B CLPX CLSTN1 CLUL1 CLYBL CMC4 CMTM1 CMTR2 CNKSR1 CNKSR3 CNN1 CNN2 CNOT3 CNOT9 CNPY3 CNTLN COA7 COBLL1 COG7 COIL COL12A1 COL18A1 COL3A1 COL4A1 COL4A2 COL5A2 COL6A1 COL6A2 COL8A2 COL9A2 COMP COQ7 COQ8B CORO7 CORT COX10 COX7A2L COXFA4 CPAMD8 CPAP CPNE2 CPS1 CPSF1 CPT1A CPT2 CPXM1 CRABP2 CREB3L4 CREBBP CREBL2 CRELD2 CRIM1 CRIP1 CRISPLD2 CRLS1 CRNKL1 CSPG4 CSPG5 CSPP1 CSTA CSTB CSTPP1 CTCF CTDNEP1 CTDSPL2 CTNNBL1 CTSV CTTN CTU2 CTXN1 CUEDC1 CUL1 CUL3 CUL7 CUL9 CUX1 CWC22 CWF19L2 CXCL1 CXCL12 CXXC5 CYP21A2 CYP27A1 CYS1 CYTH1 DAAM2 DAB1 DAB2 DALRD3 DAPK2 DAXX DAZAP1 DAZAP2 DBH DBNDD2 DBP DCAF11 DCAF12 DCAF15 DCAF6 DCLK2 DCLRE1A DCLRE1B DCLRE1C DCP1B DDIT4 DDX10 DDX19B DDX21 DDX27 DDX39B DDX42 DDX47 DDX51 DDX55 DDX59 DECR2 DEFB131B DEK DENND2A DENND2B DEPP1 DESI2 DFFB DGCR6 DGCR6L DGCR8 DGKE DGKZ DHFR DHODH DHRS12 DHX33 DHX35 DHX36 DHX37 DHX38 DIMT1 DIO2 DIS3 DIS3L DKKL1 DLG1 DLG3 DLK2 DLL1 DLX2 DMAP1 DNAAF2 DNAAF5 DNAJB12 DNAJB13 DNAJC14 DNAJC21 DNAJC22 DNALI1 DNASE2 DND1 DNLZ DNMT3A DOCK1 DOCK11 DOHH DPF2 DPH2 DPYSL4 DR1 DRC4 DRC5 DROSHA DSTN DTD1 DTX4 DUS1L DUS3L DUS4L DUSP22 DUSP23 DXO DYNLT2 DYNLT5 DYRK4 DZIP1 E2F2 E2F3 E2F4 E4F1 EAPP EBAG9 EBF4 EBI3 ECH1 ECHDC2 ECHDC3 ECM1 ECPAS EDF1 EDN1 EEA1 EEF1A1 EEF1G EEF2 EEFSEC EFEMP2 EFHD1 EHD2 EHMT1 EHMT2 EIF2A EIF2S2 EIF3A EIF3C EIF3CL EIF3E EIF3F EIF3H EIF3I EIF3L EIF3M EIF4E2 EIF4E3 EIF4EBP1 EIF4G1 EIF4G3 ELAVL1 ELAVL2 ELF2 ELFN1 ELK1 ELOVL2 EMC10 EMILIN1 EMILIN2 EMP2 EMSY ENC1 ENO1 ENOX2 ENPP2 ENSA ENTR1 ENY2 EP400 EPAS1 EPB41L3 EPC1 EPHA5 EPHB3 EPHB4 EPHB6 EPM2A EPN1 EPN2 EPRS1 EPS15L1 EPSTI1 ERAP1 ERBB2 ERBB3 ERCC3 ERICH1 ERMARD ERP29 ERRFI1 ESF1 ESPNL ESR1 ESS2 ETAA1 ETFB ETS1 ETS2 ETV2 EVA1B EVI5L EXOSC10 EXOSC5 EXT1 F10 F12 F2R F3 FAAP20 FADD FAHD2B FAIM FAM107B FAM110A FAM120A FAM151A FAM162B FAM167A FAM20C FAM241A FAM50A FAM76B FANCA FANCE FARP1 FASTKD3 FAT1 FAT4 FAXC FBH1 FBL FBLIM1 FBLN2 FBLN7 FBN2 FBXL3 FBXL4 FBXL6 FBXO11 FBXO25 FBXO30 FBXO34 FBXO4 FBXO42 FBXO48 FBXO5 FBXW12 FBXW4 FBXW5 FBXW8 FCHSD2 FES FGF2 FGFR3 FHL1 FIBP FIG4 FIGNL1 FILIP1L FIP1L1 FIS1 FIZ1 FKBP15 FKBP2 FLII FLNA FLNB FLOT1 FLOT2 FLT1 FLT3LG FLYWCH2 FMNL1 FMOD FMR1 FNBP1 FOSL1 FOSL2 FOXF1 FOXF2 FOXK2 FOXM1 FOXO1 FRA10AC1 FREM1 FRS2 FRS3 FSAF1 FSBP FSCN1 FSD1 FSTL1 FUT3 FXR2 FYN FYTTD1 G6PD GAB1 GABARAPL1 GABPB2 GABRE GABRR2 GADD45GIP1 GALNT14 GALNTL6 GANAB GAPDHS GAREM2 GART GATAD2A GATD3 GBA2 GBP3 GCFC2 GCLC GFER GGA1 GGN GGT5 GGTLC1 GID8 GIPC3 GJD3 GKAP1 GLI3 GLIS1 GLRX5 GLT8D2 GMDS GMEB1 GNAI2 GNAS GNAZ GNB2 GNB4 GNE GNG12 GNG8 GNL2 GNL3 GOLGA2 GOLGA4 GOLGA5 GOLGA8F GOLGA8G GOLGA8H GOLGA8M GOLGA8N GOLIM4 GPANK1 GPATCH1 GPBP1L1 GPC1 GPKOW GPR137 GPR157 GPR161 GPRASP1 GPS2 GPSM3 GPX7 GPX8 GRHL1 GRIN2D GRIPAP1 GRK6 GRM4 GRWD1 GSDMD GSE1 GSR GSTA1 GSTT2 GSTT2B GTF2E2 GTF2H4 GTF2IRD1 GTF2IRD2 GTF3A GTF3C5 GTPBP2 GTPBP6 GUCY1B1 GUSB GYPC HAAO HAGH HARBI1 HAUS5 HCN2 HDAC6 HDDC2 HDGF HDLBP HEATR6 HEBP2 HECA HEG1 HERPUD2 HES4 HESX1 HEY1 HEYL HGS HHEX HIC1 HIF1A HIRA HIVEP2 HLCS HMGB3 HMGN1 HMGN4 HMGXB4 HNRNPA1L2 HNRNPDL HNRNPR HNRNPU HNRNPUL1 HNRNPUL2 HOMER3 HOXA10 HOXA11 HOXA13 HOXA3 HOXA5 HOXA6 HOXA7 HOXA9 HOXB2 HOXC11 HOXC4 HPSE2 HR HRAS HS3ST3B1 HS6ST1 HSCB HSD17B6 HSP90B1 HSPA2 HSPBP1 HTR2B HYKK HYOU1 HYPK IAH1 IARS1 IBA57 IBTK ICAM3 ICE2 ID1 ID4 IDH2 IDH3B IDNK IFFO2 IFI16 IFIT5 IFITM2 IFT172 IFT20 IFT38 IFT54 IFT57 IFT74 IFT81 IGBP1 IGF2BP2 IGFBPL1 IGHMBP2 IGSF3 IKZF4 IL15 IL15RA IL17RB IL17RC IL19 IL32 IMPA2 IMPACT IMPDH1 ING1 ING2 INKA2 INO80 INO80E INPP5E INPP5J INSYN1 INVS IQCH IRAK1BP1 IRF1 IRF2 IRX2 ISG20L2 ISL2 ISYNA1 ITGA1 ITGA8 ITGA9 ITIH5 ITM2C ITPK1 ITSN1 ITSN2 JADE1 JARID2 JAZF1 JHY JPH2 KAT14 KAT6B KAT8 KAZN KCNE4 KCNIP3 KCNS1 KCNT2 KCTD14 KCTD15 KCTD18 KCTD5 KDM2B KEAP1 KHDC1 KHDRBS1 KHDRBS3 KHSRP KIAA0040 KIAA0753 KIAA1586 KIAA2013 KIF26A KIF26B KIF27 KIF7 KIFC3 KIN KIRREL3 KLC2 KLC4 KLF15 KLF17 KLF5 KLHDC3 KLHL42 KLHL5 KNOP1 KRAS KRI1 KRT10 KRT4 KRT7 KRT8 KRT80 KRT81 KRT86 L1TD1 L3HYPDH L3MBTL1 LAG3 LAMB1 LAMP3 LARP7 LARS1 LAS1L LATS2 LBR LCTL LDLRAD4 LDLRAP1 LEF1 LENG1 LEO1 LFNG LGALS3 LGALS9 LHB LHPP LIAT1 LIMD2 LIMS2 LIPE LITAF LLGL1 LLGL2 LMNTD2 LMOD1 LNP1 LNX2 LOXL1 LOXL2 LPAR1 LPAR3 LPGAT1 LPIN3 LRCH4 LRFN4 LRIG3 LRP11 LRP1B LRP5 LRRC15 LRRC24 LRRC40 LRRC42 LRRC45 LRRC56 LRRC71 LRRC75B LRRCC1 LRRFIP1 LRRK1 LRWD1 LSM1 LSM12 LSM14A LSM8 LTBP4 LTBR LTK LUC7L LYRM1 LZTS1 LZTS3 MACROD1 MACROD2 MACROH2A2 MAD1L1 MAF MAGED2 MAGED4 MAGED4B MAGOHB MAK16 MALT1 MAML1 MAML2 MAMSTR MAN2A2 MAP1LC3A MAP2K2 MAP2K5 MAP2K7 MAP3K1 MAP4 MAP6D1 MAP7D3 MAPK12 MAPKAPK5 MARK2 MASP1 MATN1 MAVS MAZ MBD2 MBD3 MBIP MBLAC2 MBNL3 MCAM MCL1 MCM3AP MCM9 MCPH1 MCUB MDC1 MDFIC ME3 MED10 MED16 MED17 MED19 MED22 MED25 MED30 MED4 MED9 MEGF6 MEIS1 MEIS2 MELTF MEOX2 MEPCE MESP2 METRN METTL22 METTL26 METTL4 METTL5 MEX3A MEX3C MEX3D MFSD2B MGAT1 MGMT MICAL1 MICALL1 MICOS13 MIDEAS MIER2 MINK1 MIOS MIS12 MISP3 MKRN2 MKS1 MKX MLH1 MLLT1 MLLT3 MMP24OS MNMIP1 MNS1 MOB2 MOCS1 MON1B MOSPD2 MOV10 MOV10L1 MPG MPHOSPH10 MPHOSPH8 MPI MPND MPV17L2 MRFAP1L1 MRGBP MRI1 MRPL1 MRPL24 MRPL4 MRPL57 MRPL58 MRPS2 MRPS26 MRPS31 MRPS34 MRTFA MSANTD3 MSANTD4 MSH3 MSH5 MSH6 MSL2 MSL3 MSX2 MT1F MT1G MT1H MT1M MTCL1 MTCP1 MTERF3 MTFP1 MTHFD1L MTIF2 MTMR4 MTNAP1 MTO1 MTRES1 MTSS2 MUC1 MUS81 MUTYH MX2 MXRA5 MYADM MYBL2 MYH2 MYH3 MYH4 MYH7 MYH9 MYL12B MYL3 MYL5 MYL9 MYLIP MYO1B MYO1C MYO7B MYOF MYOZ1 MZT2A MZT2B N4BP2 NAA16 NAA38 NAA60 NAALADL1 NAALADL2 NACAD NACC1 NAMPT NASP NCAPH2 NCBP2 NCBP3 NCK1 NCOA5 NCOA6 NCOR1 NCOR2 NDEL1 NDFIP2 NDUFAF2 NDUFAF6 NDUFB7 NECTIN2 NEDD9 NEK3 NEK4 NELFA NELFB NELFCD NES NETO1 NFATC3 NFIA NFKB1 NFKBIL1 NFYB NFYC NGDN NHERF2 NIBAN1 NID1 NIF3L1 NIN NINL NIPAL4 NIPSNAP2 NIPSNAP3B NKAPD1 NLGN3 NLRC5 NMD3 NME4 NOA1 NOB1 NOD1 NOL10 NOL7 NOLC1 NOP14 NOP16 NOTCH1 NOVA2 NPAS1 NPAS2 NPB NPEPL1 NPM1 NPM3 NPRL3 NPTN NPTX2 NQO1 NQO2 NR1D2 NR1H2 NR2C2AP NR2F6 NRBF2 NRDE2 NRL NRP2 NRSN2 NSD3 NSFL1C NSMCE1 NSRP1 NSUN6 NT5C NT5DC2 NT5DC4 NT5M NTF4 NTN4 NUAK2 NUB1 NUBP1 NUCB2 NUCKS1 NUDT11 NUDT16 NUDT17 NUDT8 NUFIP1 NUP153 NUTF2 NXN NXNL2 OBI1 OBSL1 OCEL1 ODAD4 ODF2 OGFRL1 OLFML3 OPLAH OPN3 OPRL1 OPTN OSBPL11 OSBPL5 OSBPL6 OSGEP OXT OXTR PABPC1 PABPC4L PABPN1 PACSIN3 PAK4 PALM3 PAQR5 PAQR8 PARP14 PARP16 PARP3 PARVA PARVB PASK PATJ PATL1 PAX3 PAXBP1 PAXIP1 PBDC1 PCBP3 PCCA PCDH10 PCDH18 PCGF6 PCIF1 PCNT PCSK6 PCTP PDCD2 PDCD6IP PDCL PDCL3 PDE4A PDF PDGFD PDLIM1 PDLIM7 PDS5B PDZD4 PEAR1 PEMT PEPD PEX1 PEX11G PFAS PFKP PFN1 PGBD1 PGGHG PGM1 PGRMC2 PHACTR4 PHAF1 PHB2 PHETA2 PHF10 PHF12 PHF14 PHF2 PHF20L1 PHF3 PHF7 PHGDH PHIP PHLDB2 PHOSPHO2 PHPT1 PHRF1 PHYKPL PIAS4 PIBF1 PIGBOS1 PIGO PIGZ PIH1D1 PIK3C3 PIK3CD PILRB PIM1 PINK1 PIP5K1A PIR PITPNA PITPNM1 PITX1 PITX2 PJA1 PKIG PKN1 PKN3 PKNOX1 PKP4 PLAGL1 PLAGL2 PLCB2 PLCB3 PLCD1 PLCD3 PLCL2 PLEKHA5 PLEKHF2 PLEKHG2 PLEKHG3 PLEKHG4B PLEKHO2 PLP2 PLPP3 PLXNC1 PLXND1 PMS1 PNN PNPLA4 PODNL1 POGK POLD3 POLE3 POLR1D POLR2A POLR2J POLR2J2 POLR3D POLR3GL POM121 POP7 POPDC3 PPARD PPDPF PPID PPIG PPIL2 PPM1B PPM1M PPP1CA PPP1R11 PPP1R14B PPP1R18 PPP1R26 PPP1R35 PPP1R9B PPP2R3B PPP2R5A PPP2R5D PRDM1 PRDM11 PRDM15 PRDM6 PRDX5 PRELID2 PRELID3B PREX1 PRICKLE3 PRKAB1 PRKAR2B PRKCA PRKCD PRKCSH PRKN PRKRA PRMT2 PROC PROM1 PROSER1 PROSER3 PRPF18 PRPF38B PRPF40B PRPF6 PRPF8 PRR12 PRR16 PRR3 PRR5 PRRT1 PRRX2 PRUNE1 PRXL2B PRXL2C PSD4 PSG4 PSG5 PSIP1 PSMB10 PSMF1 PSORS1C1 PSPH PTBP3 PTCH1 PTEN PTER PTGFRN PTGIR PTH1R PTK7 PTMS PTOV1 PTP4A2 PTP4A3 PTPA PTPN13 PTPN2 PTPN3 PTPRE PTPRN2 PTPRU PTRHD1 PUM3 PUS1 PUS7 PWWP3A PXDC1 PXDN PYCARD PYCR2 PYGO2 PYURF QKI QNG1 QPCT QRICH1 QSER1 R3HCC1 R3HDM1 RAB10 RAB12 RAB14 RAB15 RAB24 RAB27A RAB42 RAB5B RABL6 RAC3 RAD17 RAD23A RAD23B RAD50 RAD51D RAI1 RALBP1 RALGPS2 RALY RAMAC RANBP17 RAP2A RAPGEF6 RASA3 RASGRP2 RASSF4 RASSF6 RASSF7 RAVER2 RB1 RBBP6 RBFA RBL2 RBM10 RBM14 RBM22 RBM25 RBM26 RBM27 RBM39 RBM42 RBM4B RBM6 RBMS1 RBMX2 RBMXL1 RBP1 RBPMS2 RCAN2 RCC2 RCN3 RCOR2 RDX RELL1 RELN REV1 REV3L REXO1 RFC1 RFLNA RFLNB RFTN1 RFXANK RFXAP RGL3 RGS12 RGS19 RHOA RHOD RHOG RHOT1 RHPN2 RIC1 RILPL1 RING1 RIOK1 RIPK1 RIPOR2 RMI2 RNASE4 RNASEH2B RNF112 RNF130 RNF138 RNF150 RNF2 RNF20 RNF208 RNF214 RNF217 RNF40 RNH1 RNPS1 ROBO1 ROBO2 ROBO3 RP9 RPAP3 RPF1 RPGRIP1 RPH3AL RPL12 RPL13 RPL17 RPL19 RPL22 RPL23A RPL30 RPL35 RPL41 RPL6 RPL7 RPL8 RPLP0 RPLP2 RPP21 RPS10 RPS4X RPS4Y1 RPS5 RPS6 RPS6KA2 RPS6KB1 RPS6KL1 RPUSD2 RRBP1 RRP1 RRP15 RRP9 RSBN1L RSF1 RSL24D1 RSPH3 RSPH4A RSPH9 RSPO4 RSRC1 RSRC2 RTF2 RTL10 RTL8A RTL8C RTN4R RTN4RL1 RUFY1 RUFY2 RUNX1T1 RUNX2 RUNX3 RUVBL1 RWDD1 RWDD3 RWDD4 RXRA RXYLT1 RYBP S100A16 S100A3 S100PBP S1PR3 SACK1H SAFB SAFB2 SALL2 SAMD1 SAMD10 SAMD11 SAMD14 SAMD5 SAP130 SAP30BP SAPCD1 SARS1 SART1 SART3 SASH1 SASS6 SAV1 SAYSD1 SBDS SCAF8 SCAND1 SCARF1 SCGB3A2 SCMH1 SCNM1 SDC2 SDK2 SEC24B SEC63 SECISBP2 SECTM1 SEMA3B SEMA3D SEMA3F SEMA4C SEMA4G SENP1 SENP3 SENP6 SENP7 SEPHS1 SEPTIN4 SEPTIN8 SERAC1 SERF1B SERPING1 SERPINH1 SERTAD4 SET SETD1A SETD2 SETDB1 SF3A1 SF3B4 SFMBT1 SFPQ SFSWAP SGMS1 SGO1 SGPL1 SGTA SH2B2 SH2D3A SH2D4A SH3GL1 SH3GLB2 SH3KBP1 SHB SHF SHLD2 SHOX SHPRH SHROOM1 SHROOM3 SIM1 SIMC1 SIN3A SIPA1 SIPA1L2 SIRT5 SKA1 SLC10A3 SLC12A8 SLC12A9 SLC17A7 SLC1A5 SLC24A1 SLC25A24 SLC25A27 SLC25A37 SLC25A41 SLC25A6 SLC26A3 SLC26A6 SLC2A1 SLC39A4 SLC39A7 SLC43A3 SLC49A3 SLC4A2 SLC6A6 SLC7A1 SLC8A3 SLC9D1 SLCO2A1 SLIT2 SLITRK6 SLTM SLU7 SLX9 SMAD1 SMAD3 SMAD4 SMAGP SMAP1 SMARCA2 SMARCA4 SMARCAL1 SMARCB1 SMARCC1 SMARCC2 SMARCD2 SMC3 SMC6 SMIM1 SMIM14 SMIM20 SMPD2 SMPD4 SNAI2 SNAP29 SNAPC1 SNIP1 SNRNP200 SNRNP27 SNRNP48 SNRNP70 SNRPB2 SNW1 SNX12 SNX15 SNX7 SOCS1 SOCS2 SOCS3 SOCS5 SOCS6 SON SORBS3 SOX12 SOX13 SP1 SP110 SP2 SP3 SPAST SPATA20 SPATA6 SPATS2L SPECC1 SPECC1L SPEN SPESP1 SPIDR SPIN2A SPIN2B SPINDOC SPMIP4 SPTLC1 SREK1IP1 SRF SRM SRPK2 SRRM1 SRRT SRSF2 SRSF4 SRSF6 SSBP2 SSBP3 SSC4D SSH3 ST3GAL2 ST6GALNAC2 ST6GALNAC3 ST6GALNAC5 ST6GALNAC6 STAG1 STAMBP STAT3 STAT5A STAT5B STAU1 STEEP1 STIM1 STK10 STK11IP STK24 STK32B STK32C STK40 STRN4 STX10 STX11 STX18 STX2 STX8 SUDS3 SUGP1 SULT1A3 SUMF2 SUN2 SUPT3H SVBP SWAP70 SYBU SYCE1L SYCP2 SYDE1 SYNC SYNJ2 SYNPO SYT15 SYTL3 TAB1 TACC2 TACR1 TADA1 TADA3 TAF11 TAF12 TAF3 TAF4 TAF5L TAGLN2 TANK TAOK3 TARS1 TARS3 TASP1 TAX1BP1 TBC1D2 TBL1X TBL2 TBP TBPL1 TBX19 TBX4 TBX5 TBX6 TCEAL3 TCEAL8 TCERG1 TCF12 TCF3 TCF7L1 TCFL5 TCHP TCOF1 TDRD3 TDRP TEAD2 TEAD3 TEAD4 TEDC1 TEN1 TENM2 TENT4A TENT4B TENT5B TET1 TET2 TEX22 TFAP2A TFAP2C TFAP4 TFCP2 TFE3 TFEB TFR2 TGFB1I1 TGFB2 TGFBR3L TGIF2 TGM1 THAP1 THAP12 THBS1 THBS2 THEM6 THOC6 THRA THRAP3 THRB TIAM2 TIMM44 TIPIN TIRAP TK1 TLE3 TLE4 TLN1 TLR9 TMCC1 TMCO6 TMED2 TMED9 TMEM115 TMEM123 TMEM131L TMEM134 TMEM170A TMEM177 TMEM186 TMEM201 TMEM204 TMEM205 TMEM230 TMEM250 TMEM43 TMEM52 TMEM64 TMF1 TMSB10 TMTC2 TMTC4 TMUB1 TNFAIP2 TNFAIP8 TNFRSF1A TNFRSF1B TNFSF4 TNIP1 TNIP2 TNNT1 TNS2 TNS3 TOM1L1 TONSL TOP1MT TOP2B TOP3A TOR1A TOR4A TOX TOX2 TPBG TPD52 TPM2 TPM3 TPR TPT1 TRA2A TRABD TRAF3 TRAF5 TRAM1 TRAM2 TRAP1 TRAPPC5 TRAPPC9 TRIM16 TRIM24 TRIM25 TRIM26 TRIM27 TRIM41 TRIM44 TRIM45 TRIM50 TRIM65 TRIM7 TRIP10 TRIP11 TRIR TRMO TRMT10B TRMT13 TRMT6 TRPC3 TRPC6 TRPV4 TSC22D4 TSEN15 TSEN2 TSEN34 TSHZ1 TSPAN32 TSPO TSPOAP1 TSR3 TTC12 TTC21B TTC33 TTC7A TTC9 TTF1 TTLL12 TTYH3 TUBA1A TUBA3E TUBB TUBB2A TUBB2B TUBGCP2 TUBGCP3 TUFT1 TULP2 TWF2 TWIST1 TWIST2 TWNK TXK TXLNA TXLNG TXNL1 TYK2 TYW1 U2AF1 U2SURP UBA2 UBAC1 UBAC2 UBALD1 UBALD2 UBAP2 UBE2C UBE2D3 UBE2E3 UBE2J1 UBE2J2 UBE2M UBE2N UBE2R2 UBL4A UBL7 UBQLN1 UBQLN4 UBR2 UBTD2 UBTF UBXN2A UBXN2B UBXN4 UBXN6 UCN UCP3 UFSP2 ULBP1 ULK2 UNC119 UNC79 UNC93B1 UPF2 UPF3A USP1 USP10 USP25 USP28 USP3 USP32 USP40 USP43 USP45 USP6NL UTP14A UTP23 UTRN UXT VAPA VARS2 VASH1 VASN VASP VAV2 VCAM1 VCF1 VEZF1 VHL VILL VIM VIT VPS35L VPS36 VPS37B VPS51 VPS52 VPS54 VPS72 VRK3 VSIR VWA1 VWA5A WAC WAPL WAS WASF1 WASF2 WBP4 WDR1 WDR13 WDR18 WDR33 WDR48 WDR5 WDR53 WDR59 WDR88 WDR91 WEE1 WFDC1 WIPF1 WIPF2 WNT5A WRAP73 WRN WRNIP1 WTIP WWOX XPA XPC XPNPEP2 XRCC1 YBX1 YBX2 YDJC YIF1A YJU2 YLPM1 YPEL3 YWHAH YY1 ZBED1 ZBED3 ZBTB17 ZBTB2 ZBTB24 ZBTB26 ZBTB39 ZBTB4 ZBTB45 ZBTB5 ZBTB6 ZBTB9 ZC2HC1A ZC3H10 ZC3H13 ZC3H18 ZC3H3 ZC3H4 ZC3H6 ZC3H7B ZCCHC3 ZCCHC8 ZCRB1 ZDHHC14 ZDHHC18 ZDHHC7 ZFAND3 ZFP3 ZFP36 ZFP62 ZFP64 ZFP92 ZFPL1 ZFTA ZFYVE16 ZFYVE19 ZFYVE21 ZIC1 ZKSCAN8 ZMAT2 ZMYM4 ZMYND11 ZMYND19 ZNF146 ZNF185 ZNF200 ZNF207 ZNF217 ZNF22 ZNF232 ZNF24 ZNF281 ZNF285 ZNF311 ZNF318 ZNF326 ZNF358 ZNF362 ZNF367 ZNF384 ZNF395 ZNF407 ZNF414 ZNF428 ZNF436 ZNF467 ZNF496 ZNF511 ZNF513 ZNF518B ZNF521 ZNF524 ZNF530 ZNF532 ZNF564 ZNF575 ZNF579 ZNF580 ZNF581 ZNF594 ZNF598 ZNF618 ZNF623 ZNF639 ZNF646 ZNF649 ZNF660 ZNF668 ZNF688 ZNF696 ZNF70 ZNF706 ZNF710 ZNF711 ZNF724 ZNF730 ZNF740 ZNF75D ZNF76 ZNF768 ZNF777 ZNF785 ZNF800 ZNF844 ZNF865 ZNF879 ZNF92 ZNG1A ZNRF2 ZPR1 ZRANB1 ZSCAN12 ZSCAN26 ZSCAN29 ZSCAN31 ZSCAN9 ZSWIM7 ZSWIM9 ZYX ZZZ3

Column: 41467_2023_43491_MOESM11_ESM.xlsx-Fig_1j-Unnamed_4
Caption: Source Data
Genes (6): CXCL12 PADI2 RNF113A ROBO1 SH2B3 SLIT2

Column: 41467_2023_43491_MOESM11_ESM.xlsx-Fig_3b-Unnamed_4
Caption: Source Data
Genes (5): CXCL8 IL6 MMP1 MMP3 MMP9

Column: 41467_2023_43491_MOESM11_ESM.xlsx-Supplementary_Figure_16-Unnamed_4
Caption: Source Data
Genes (6): CCL2 CCL5 CXCL8 IL6 SAA1 SLIT2
